Source: Rummagene, which extracts columns of genes from supplementary tables. Genes are given as human symbols even where the study used another organism, and not in the table's order.

Genes (21): ACAT1 ASPM ASXL1 BAG6 BCORL1 CARM1 CHCHD3 CNOT1 CNOT12 FKBP8 HCFC1 HIVEP3 KANSL3 OGT PRKAG1 SEC24C SETD1A STBD1 TRAK1 WDR77 WNK1
Column: main.nxml--Gene_symbol
Caption: have changed with stress if log2 H2O2/null ≥1.5 (increased) or ≤ -0.67 (decreased). Values (**Table 1**)  Select basal and stress-induced interactors of OGTBCORL1TNKS1BP1BAG6SEC24CWNK1ACAT1ASXL1STBD1PRKAG1HIVEP3CNOT1WDR77FKBP8TRAK1OGTHCFC1SETD1AKANSL3CHCHD3CARM1ASPM

Genes (137): AK1 ASH2L ASXL1 ASXL2 ATXN10 BAP1 BTRC CAMK2D CARM1 CCT2 CCT3 CCT5 CD40 CDK2 CEBPA CIART CREB3 CSNK2A1 CSNK2B CSTA CXXC1 CYLD DAO DDAH2 DIDO1 DPY30 EED ESRRB FARSA FARSB FBXW11 FIBP FOXO4 GIPC1 HACD3 HCFC1 HCFC1R1 HCFC2 HIVEP1 HIVEP2 HOXA1 HUWE1 ITGA5 KANSL1 KANSL2 KANSL3 KAT8 KCMF1 KCNQ3 KDM1B KIF5B KLF5 KMT2A KMT2E LGALS3BP MAPT MAX MCM3 MCRS1 MLXIPL NBEAL2 NDEL1 NFATC1 NPHP3 NR0B1 NRF1 NSD2 NUP188 NUP214 NUP62 NUP62CL NXF1 OGA OGT PAFAH1B2 PDXK PGLS PHC3 PHF8 PLEKHA7 POU5F1 PPP1CA PPP1CB PPP1CC PPP2R2B PSG1 PSPC1 PSPH PTBP3 RBBP5 RBPJ RC3H1 RC3H2 RELA RNF2 RTF2 SAP25 SAP30BP SCAI SETD1A SIN3A SLC12A1 SMCHD1 SMURF1 SOX2 SPATA7 SSR4 SUMO1 TAB1 TCF4 TET1 TET2 TET3 TFCP2L1 THAP1 THAP11 THAP2 THAP3 TPD52L2 TRAK1 TRAK2 TUBA1C UBC UBL4A UNC119 UNK URI1 USP7 WDR5 WDR82 WRAP73 WWOX YES1 YWHAE YWHAH ZNF124 ZWINT
Column: mmc2.xlsx-Mentha_interactions-Table_S2a_Interactions_found_in_the_MENTHA_database_and_this_study
Caption: Table S2

Genes (14): CARM1 CXXC1 HCFC1 HIVEP1 HIVEP2 HUWE1 KANSL1 KANSL3 KIF5B OGT SETD1A TET3 TRAK1 TRAK2
Column: mmc2.xlsx-Mentha_interactions-Unnamed_1
Caption: Table S2

Genes (16): ASXL1 CARM1 CXXC1 HCFC1 HIVEP1 HIVEP2 HUWE1 KANSL1 KANSL3 KIF5B NUP188 OGT SETD1A TET3 TRAK1 TRAK2
Column: mmc2.xlsx-Mentha_interactions-Unnamed_2
Caption: Table S2

Genes (130): AARS1 ACAA2 ACADS ACADVL ACAT1 AFDN AIMP1 ALDH18A1 ANKRD17 ANP32B ARCN1 ASNS ASPM ASXL1 ATAD2 BAG6 BCORL1 CARM1 CCN1 CCN2 CDC73 CDH2 CDH3 CGNL1 CHCHD3 CHTF18 CLTA CNN3 CNOT1 CNOT12 COPE CSHL1 CTNNB1 CTNND1 CXXC1 DAP3 DES EIF3B EIF3H EIF3I ELP1 ELP3 FAM193A FAT1 FECH FKBP8 GAPDH GCAT GTF2E2 GTSE1 H3C4 HADHA HADHB HCFC1 HDAC1 HDLBP HIVEP1 HIVEP2 HIVEP3 HSF1 HUWE1 ICE2 JUP KANSL1 KANSL3 KDM2B KIF4A KIF5B KIRREL1 LRPPRC MAD1L1 MAGED1 MEMO1 MLF2 MPST MYG1 NACC1 NCAPD2 NDUFS1 NGRN NSUN2 NUP188 OGT OTUB1 OTUD4 PARD3 PCK2 PDHA1 PDHB PDLIM2 PHLDB1 PITRM1 PKP4 PLEC PLS3 PMPCB POLD1 POLR2A PPFIBP1 PPIA PPM1G PRKAG1 PRRC2C PSMD1 PTPN14 PTPN23 QSER1 RANBP9 RBBP7 RIOK2 RRM2 SACK1H SEC24C SENP3 SETD1A SP1 STBD1 SUCLG1 TBK1 TET3 TNPO1 TRAK1 TRAK2 TSLIG3B USP10 USP5 WDR77 WNK1 YARS2 ZC3H13
Column: mmc2.xlsx-Mentha_interactions-Unnamed_3; mmc2.xlsx-Literature_interactions-Unnamed_3
Caption: Table S2

Genes (45): ANKRD17 ARID4B ATP2A2 BAG6 BMI1 BSG CARM1 CDK5RAP1 CHST8 CKB CSNK1D CUL4B DAZAP2 DCTN1 DDB1 EED EZH2 HCFC1 HDAC1 HDAC2 HIPK1 NEUROD6 OGA OGT PARD6A PDK2 PPP1R12A PRMT5 RANBP9 RC3H2 RTN4RL1 SAP130 SAP30BP SIN3A SORBS2 SUZ12 SYNGR2 TET1 TET2 TET3 TRAK1 TTYH1 USP7 WDR5 WDR77
Column: mmc2.xlsx-Literature_interactions-Table_S2b_Interactions_in_common_between_this_study_and_other_studies_utilizing_proteomics
Caption: Table S2

Genes (6): CARM1 HCFC1 HDAC1 OGT TET3 TRAK1
Column: mmc2.xlsx-Literature_interactions-Unnamed_1
Caption: Table S2

Genes (8): ANKRD17 CARM1 HCFC1 HDAC1 OGT RANBP9 TET3 TRAK1
Column: mmc2.xlsx-Literature_interactions-Unnamed_2
Caption: Table S2

Genes (9): CARM1 EIF3B GAPDH HCFC1 HDAC1 HSF1 OGT PSMD13 SETD1A
Column: mmc4.xlsx-N1-4_Peptide_Areas-Protein; mmc4.xlsx-N5-7_Peptide_Areas-Protein; mmc4.xlsx-N1-4_OGT_Norm_Pep_Areas-Protein; mmc4.xlsx-N5-7_Norm_Pep_Areas-Protein; mmc4.xlsx-N1-4_Transition_Results-Protein; and 1 more
Caption: Table S4

Genes (81): AARS1 ACADS ACAT1 AFDN AIMP1 ALDH18A1 ANKRD17 ANP32B ARCN1 ASNS ASPM ASXL1 ATAD2 BAG6 BCORL1 CARM1 CCN2 CDH3 CHCHD3 CLTA CNN3 CNOT1 CSHL1 CXXC1 DES EIF3H ELP3 FAT1 FECH FKBP8 GAPDH GCAT GTF2E2 H3C4 HADHA HCFC1 HIVEP1 HSF1 HUWE1 JUP KIF5B KIRREL1 LRPPRC MAGED1 MPST NACC1 NCAPD2 NDUFS1 OGT OTUD4 PCK2 PDLIM2 PHLDB1 PLEC PLS3 PMPCB POLD1 POLR2A PPFIBP1 PPIA PPM1G PRKAG1 PTPN14 PTPN23 RANBP9 RBBP7 RIOK2 RRM2 SEC24C SENP3 SETD1A STBD1 SUCLG1 TBK1 TET3 TNPO1 TRAK2 USP10 USP5 WNK1 ZC3H13
Column: mmc3.xlsx-Domains-Unnamed_1
Caption: Table S3

Genes (22): ACAA2 ACADVL ANKRD17 CCN1 CDH2 COPE CTNNB1 EIF3B HDLBP HIVEP2 KIF4A NSUN2 OTUB1 PARD3 PLEC PLS3 PTPN14 STBD1 TRAK1 USP5 WDR77 YARS2
Column: mmc3.xlsx-Domains-Unnamed_2
Caption: Table S3

Genes (9): AFDN ASPM EIF3I FAT1 FKBP8 HADHB HIVEP3 KDM2B NUP188
Column: mmc3.xlsx-Domains-Unnamed_3
Caption: Table S3

Paper: PMC8079276
